Gene lists read by software from the paper's tables and supplementary files (Rummagene). Names were converted to human gene symbols, whatever the organism studied; row order is not kept.

Genes (6): GRIN3A, GATA3, NFATC2, ARID5B, PYGL, IKZF1
Column: 41375_2025_Article_2804.nxml-Table_1-Gene

Genes (14): ARID5B, NWD2, CDKN2A, PIP4K2A, SLCO1B1, ERG, ELK3, TPMT, IKZF3, GATA3, TP63, PNPLA3, TLE1, NT5C2
Column: 41375_2025_Article_2804.nxml-Table_2-Unnamed_7

Paper: PMC12789036
